Paper: PMC11848158
Gene lists read by software from the paper's tables and supplementary files (Rummagene). Names were converted to human gene symbols, whatever the organism studied; row order is not kept.

Column: ALZ-21-e14429-s001.xlsx-ST1_SOMAmer_validation-Unnamed_1; ALZ-21-e14429-s001.xlsx-ST4_MCR_Proteins-Supplementary_Table_4_Motoric_Cognitive_Risk-associated_proteins_at_late-life_and_mid-life; ALZ-21-e14429-s001.xlsx-ST5_MCR_Prediction-Unnamed_1; ALZ-21-e14429-s001.xlsx-ST9_LonGenity_Results-Supplementary_Table_9_Association_of_candidate_proteins_with_motoric_cognitive_risk_in_LonGenity; ALZ-21-e14429-s001.xlsx-ST12_Incident_Dementia-Supplementary_Table_12_Motoric_cognitive_risk-associated_proteins_in_relation_to_incident_dementia; and 1 more
Genes (23): EFEMP1, TAGLN, ADAMTS13, HSPB6, SHMT1, SORD, ALDOB, SPON1, HPCAL1, MAP3K3, RNASET2, SERPINA3, POSTN, TNFRSF1A, ANP32B, FGFBP1, PUF60, ICAM5, TNNT2, BCHE, APOF, ASB9, SPINK1

Column: ALZ-21-e14429-s001.xlsx-ST7_MCI_Proteins-Supplementary_Table_7_Proteins_associated_with_mild_cognitive_impairment_MCI_at_late-life
Genes (21): LCT, DGCR2, FAM20B, KLKB1, B4GALT6, NPPB, ANGPT2, EGFR, NETO1, CCL25, TIMM50, IGFBP2, IL22RA2, GHR, SPINK9, ADGRF5, LILRA4, KDR, ALPI, AGR3, CNDP1
